Paper: PMC11771734
Source: Rummagene, which extracts columns of genes from supplementary tables. Genes are given as human symbols even where the study used another organism, and not in the table's order.

Column: CHEM-31-e202403761-s001.pdf-2-C15
Genes (14): MIEN1 C6 POLR3E C9 PLAC8 SUPT20H CD82 C7 CDK5RAP1 C3 C5 C4A C12orf57 NUCLEOLIN

Column: CHEM-31-e202403761-s001.pdf-10-Atom3
Genes (13): POLR3G POLR3E C7 C2 C5 RLN2 SUPT20H C12orf57 POLR3H CNOT11 C4A CKLF C9
